Paper: PMC12609612
Source: Rummagene, which extracts columns of genes from supplementary tables. Genes are given as human symbols even where the study used another organism, and not in the table's order.

Column: cancers-17-03420.nxml-Table_A1-Gene
Genes (7): HPRT1, CASP1, MMP13, PSMB8, PSMB10, PSMB9, IDO1
